Paper: PMC6987295
Gene lists read by software from the paper's tables and supplementary files (Rummagene). Names were converted to human gene symbols, whatever the organism studied; row order is not kept.

Column: fnut-07-00001.nxml--Lesion_level
Caption: was 230 ± 333 and 473 ± 687 g between legs over all participants. **Table 4**  Difference between left and right side of upper extremity in tetraplegic athletes in comparison to motor level of lesionLeftC3C6C7n.a.C5C8
Genes (5): C2 C4A C5 C6 C7
